Gene lists read by software from the paper's tables and supplementary files (Rummagene). Names were converted to human gene symbols, whatever the organism studied; row order is not kept.

Genes (22): DCUN1D2, TNFRSF8, ITGB7, BPIFB6, TLR2, PIP, COPS8, CHMP2B, NOVA1, KCNMB4, ACY3, COMMD2, MAB21L1, HSD3B2, GLB1L2, DDX6, DYNC1I1, CERS3, PDCD1LG2, NKD2, GNG7, CYP27A1
Column: Table_1.xlsx-S6-Unnamed_25

Genes (20): FOXP1, PRSS1, SELENOT, DDX10, EPHB4, ANKRD10, IGSF3, CCDC107, BPIFA3, IL22, CDA, NUDT8, SH3BP4, DES, VPS26B, TPD52L3, MKNK2, KRT1, SMAD9, PNP
Column: Table_1.xlsx-S6-Unnamed_26

Genes (22): NRL, PRSS2, C20orf144, CCDC127, EBLN2, IL33, EEF1B2, ANKRD13D, LRAT, GPX4, P2RY13, FAM221B, NEK3, DLAT, GLB1L3, NGEF, RAB20, MOV10, TMBIM4, CDK11B, EPO, KRT2
Column: Table_1.xlsx-S6-Unnamed_27

Genes (22): PTPRN2, GZMM, KRT3, EPHA4, GIGYF2, GPR87, OR13J1, CHMP4B, TMEM45B, SHQ1, DMAC1, NAXD, SLC35E3, RAPGEF2, PLEKHG4B, PCDH8, TBX10, DPAGT1, CDC42, OXA1L, NGF, GNB2
Column: Table_1.xlsx-S6-Unnamed_28

Genes (22): PIGU, ZNF654, TBC1D10C, RB1, DRD2, MAB21L2, UGT1A10, HRCT1, ADAMTS15, GADD45B, RARRES2, NHLH2, OR4F6, IL26, ERBB4, PCID2, PCK2, GNG11, CD52, KRT4, UHRF2, SUCNR1
Column: Table_1.xlsx-S6-Unnamed_29

Genes (22): GNGT1, CAND1, NFIC, OR4F15, ACSL3, KRT5, FDX1, TTC39B, TMEM131L, UPF3A, NOTCH2, UGT1A8, MSMP, BPIFA2, CLCN6, RHEB, IRX2, PSMB5, P2RY12, LMOD3, RFC3, GPR152
Column: Table_1.xlsx-S6-Unnamed_30

Genes (20): PROK2, AGFG2, OAZ1, SPATA19, UGT1A7, NRAS, CLCNKA, FREM1, EIF2A, RFXAP, KRT6A, FN1, SLC37A4, CIMIP2B, PSME1, CARS2, TRIM2, SUN5, SAXO6, SHH
Column: Table_1.xlsx-S6-Unnamed_31

Genes (18): PALM, PSME2, BRD10, SLC4A2, TPT1, BPIFB4, TAFA4, UGT1A6, GRTP1, KRT6B, CMKLR2, HPS3, NUP107, CLCNKB, SLC6A19, GRIA4, PDZK1, LRCH4
Column: Table_1.xlsx-S6-Unnamed_32

Genes (20): ARFIP1, KRT7, SPATA31A1, ACTL10, ADPRHL1, DNAJB2, RABGGTA, PRKAB2, LLPH, TRPC4, UGT1A5, SMARCD3, GRIK4, CNR2, MCM7, POLR2E, TM4SF18, SLC6A18, LURAP1L, PPP4R2
Column: Table_1.xlsx-S6-Unnamed_33

Genes (19): TNFSF11, CORT, GASK1B, MED12L, KRT8, SPATA31A7, NPTX2, ARL13B, RNASE1, HELB, GUCY1A2, IDH1, PTGFRN, ZDHHC21, LRRC14B, UGT1A9, VIPR2, POLRMT, TEX29
Column: Table_1.xlsx-S6-Unnamed_34

Genes (16): UGT1A4, SNX19, PRTN3, DDOST, SLC16A1, SPACA7, ASIC5, SUCLA2, KRT18, RAB3IP, IGFBP2, BPIFB3, RNASE2, XRCC2, H2AX, OCM2
Column: Table_1.xlsx-S6-Unnamed_35

Genes (13): ERICH6, BEST3, ZYX, HMBS, DFFA, RNASE3, SYCP1, PTBP1, SERPINE1, UGT1A1, IGFBP5, CADM2, KRT81
Column: Table_1.xlsx-S6-Unnamed_36

Genes (16): HSPA8, IHH, EOGT, RNASE4, ZFC3H1, UGT1A3, CHAMP1, ARHGEF5, DCHS2, PCOLCE, ZNG1F, KRT82, DFFB, TBX15, TSC22D1, RPS15
Column: Table_1.xlsx-S6-Unnamed_37

Genes (15): IGSF10, PDK4, CCNA1, RNASE6, ZNF212, TMEM255B, KRT83, SGTA, TSHB, SPATA31A1, DVL1, HSPB2, ATG16L1, C3orf38, CXCR1
Column: Table_1.xlsx-S6-Unnamed_38

Genes (15): HTR3A, FBXW7, KRT84, SALL2, CXCR2, AADACL2, MSRB3, WNT2B, PEX1, EIF4E3, STK11, USP40, ZNF282, DCLK1, E2F2
Column: Table_1.xlsx-S6-Unnamed_39

Genes (14): CSDE1, ANKUB1, KRT85, FOXD4L6, TMEM144, IL10RA, VGLL3, TCF3, KL, TEP1, CUL1, ECE1, LRRC10, HJURP
Column: Table_1.xlsx-S6-Unnamed_40

Genes (13): POLR2J, ACKR3, INHA, THOP1, TGM1, ASIC3, KRT86, IL18, ITM2B, H2AC18, MEGF6, TMA16, FOXD4L5
Column: Table_1.xlsx-S6-Unnamed_41

Genes (13): TLE2, LALBA, STX19, PON1, COPS7B, STT3A, MTRF1, PDGFC, EPHA2, MAP2, H2AC20, PABPN1, PDIA4
Column: Table_1.xlsx-S6-Unnamed_42

Genes (12): MYL1, UBE3C, AP1G2, VWA5A, NELL2, UTP14C, TRPM8, PON2, ENO1, H2BC21, MADCAM1, FSTL5
Column: Table_1.xlsx-S6-Unnamed_43

Genes (13): SLC7A7, FAM131B, NDUFS1, SF3A2, PON3, DRC11, FRY, MCAM, SPATA31A3, H4C14, EPHA8, SLC11A2, FNIP2
Column: Table_1.xlsx-S6-Unnamed_44

Genes (13): PAX3, TCAF1, SPATA31A5, PFDN5, EFHD1, EPHB2, RXFP1, KMT2A, LPAR6, RELN, PLPP2, TTF2, CPNE6
Column: Table_1.xlsx-S6-Unnamed_45

Genes (13): S1PR4, TOX4, PSMC2, AGAP1, NCAM1, SERPINE2, PFKM, EXTL1, DNAJB6, ITGA10, SLC25A15, GXYLT2, MAP9
Column: Table_1.xlsx-S6-Unnamed_46

Genes (14): REC8, DIS3L2, NNMT, ZNF717, PTH2R, AP3D1, LHFPL6, TAC1, PEX11B, ABCF2, MND1, CNTNAP3B, EYA3, POU6F1
Column: Table_1.xlsx-S6-Unnamed_47

Genes (12): TKTL2, FGR, NPAT, TRIM13, FASTK, FRG2C, PRKAG1, MED16, TAF6, PTPRN, CD101, PARP2
Column: Table_1.xlsx-S6-Unnamed_48

Genes (12): USPL1, FSTL3, NRGN, FHDC1, TFR2, TEX44, SEC22B, ABCB8, MTOR, RPE, DHRS2, PRPH
Column: Table_1.xlsx-S6-Unnamed_49

Genes (12): TIGD1, RPL37A, TRIP6, NAF1, FUCA1, CHD1L, EFS, APC2, MRPS31, PAFAH1B2, PAXIP1, TWF1
Column: Table_1.xlsx-S6-Unnamed_50

Genes (9): ABCA7, IFI6, RARG, IRF9, SH3D19, PDE4DIP, POU2AF1, SLC4A3, VGF
Column: Table_1.xlsx-S6-Unnamed_51

Genes (10): CNTNAP2, SLC11A1, PPP2R1B, ZAN, PRMT5, GABRD, LRIG2, SNORC, N4BP2L2, UQCR11
Column: Table_1.xlsx-S6-Unnamed_52

Genes (12): RBM8A, SBNO2, SCN8A, TNP1, SPMIP2, ASB18, OLFM4, GIMAP2, ZNF3, TM9SF1, PTS, GALE
Column: Table_1.xlsx-S6-Unnamed_53

Genes (11): SMARCD1, DCLK2, POSTN, EDDM3A, NECTIN1, OR2F1, TNS1, GNB1, TSPAN2, ARHGAP45, ZKSCAN1
Column: Table_1.xlsx-S6-Unnamed_54

Genes (12): PRSS56, SHC2, SFN, RDX, RBM46, TUBA4A, HSPH1, TPK1, BCAS2, TMBIM6, DHRS4, ZSCAN21
Column: Table_1.xlsx-S6-Unnamed_55

Genes (11): TFCP2, GPR3, RPS25, TIMM13, ZNF777, MTERF1, C4orf46, VIL1, SUGT1, RIPK3, WARS2
Column: Table_1.xlsx-S6-Unnamed_56

Genes (10): CNMD, ZBTB48, DAZAP1, PIAS3, TMEM176B, SC5D, WNT6, SUPT16H, VDR, TIGD4
Column: Table_1.xlsx-S6-Unnamed_57

Genes (11): TFPI2, TMEM154, FGF22, WNT1, WBP4, SCN2B, REPIN1, ACIN1, XRCC5, POLR3C, HMGN2
Column: Table_1.xlsx-S6-Unnamed_58

Genes (11): WNT10B, TXNIP, KHNYN, ZNF142, RNF175, SCN4B, AKAP11, TRRAP, HMGCL, PRKAG2, SLC39A3
Column: Table_1.xlsx-S6-Unnamed_59

Genes (10): NUB1, EXOSC8, HSPG2, FZD5, SLC7A8, SDHD, SPMAP2, TUBA1A, BUD31, AP4B1
Column: Table_1.xlsx-S6-Unnamed_60

Genes (10): CHPF2, SCG2, PHTF1, LSM7, PRSS48, NGDN, HTR1D, SGCE, ST3GAL4, FNDC3A
Column: Table_1.xlsx-S6-Unnamed_61

Genes (11): TRIM61, PDS5B, SLN, HTR6, MBD3, PLOD3, WDR3, NCAPG2, LRP10, CUL3, AAAS
Column: Table_1.xlsx-S6-Unnamed_62

Genes (11): MAN1A2, ID3, DYNC2I1, SOAT2, SORL1, FHIP1A, TINF2, AP4M1, MIER2, VWA8, STK16
Column: Table_1.xlsx-S6-Unnamed_63

Genes (10): ADAM30, GIMAP4, ZC3H13, OR10G3, PMPCB, KLF7, SRPRA, ENDOU, PCSK4, TNFRSF9
Column: Table_1.xlsx-S6-Unnamed_64

Genes (10): TAGLN, SPART, FAM174C, OR10G2, ADAM23, CD160, STMN1, KRT75, GIMAP5, ATP5MF
Column: Table_1.xlsx-S6-Unnamed_65

Genes (10): TMEM176A, MFAP2, SCAF11, MUC12, NBPF14, PLEKHJ1, NRP2, LRCH1, OR4E2, TECTA
Column: Table_1.xlsx-S6-Unnamed_66

Genes (10): ARPC1B, TRPV6, BTBD2, INTS6, PTPN22, CIDEB, MTHFR, DDX23, THY1, CDK5R2
Column: Table_1.xlsx-S6-Unnamed_67

Genes (10): CHMP4A, CKAP2, AKAP9, PHGDH, RNF126, TRPV5, UPK2, NBL1, CNOT9, SLC4A8
Column: Table_1.xlsx-S6-Unnamed_68

Genes (10): ACTR3B, ZBTB16, TTLL4, NPPA, RASA4, ESPL1, NUFIP1, STXBP6, RNF115, NCLN
Column: Table_1.xlsx-S6-Unnamed_69

Genes (10): BOLA1, NPPB, SPPL2B, DAZAP2, ZNF202, SLC25A13, SLC39A2, FARSB, ESYT2, NBEA
Column: Table_1.xlsx-S6-Unnamed_70

Genes (10): CUL5, HAO2, EMC9, LRRC17, ABCB6, WDR18, ZNF398, PAFAH2, RGCC, TROAP
Column: Table_1.xlsx-S6-Unnamed_71

Genes (10): YAF2, ARPC2, ZPR1, PAX7, MED4, ZNF219, KMT2C, REXO1, POP7, ACP6
Column: Table_1.xlsx-S6-Unnamed_72

Genes (10): ZNF77, PEX10, USP2, BET1, TUBA1B, GALNT11, DNAJC15, SPEG, GMPR2, GPHRB
Column: Table_1.xlsx-S6-Unnamed_73

Genes (10): ALG5, PCSK7, RAPGEF3, PEX14, LMBR1, CELF5, SLC22A17, TRIM33, ZNHIT1, LANCL1
Column: Table_1.xlsx-S6-Unnamed_74

Genes (9): PGD, MCRS1, HAUS4, RSBN1, VPS36, TLE6, HTR3B, ARPC1A, IKZF2
Column: Table_1.xlsx-S6-Unnamed_75

Genes (10): PLPPR3, PIK3CD, C14orf119, GALNT6, ZW10, PHF11, SH2B2, NOM1, FASTKD2, GDAP2
Column: Table_1.xlsx-S6-Unnamed_76

Genes (10): RNF31, TENT5C, PLA2G2A, UFM1, ZNF556, LRRC61, FAIM2, UBE4A, OBSL1, STAG3
Column: Table_1.xlsx-S6-Unnamed_77

Genes (9): DNPEP, ST7L, DDN, RBM23, SOHLH2, OR4F17, EI24, PLA2G5, CPSF4
Column: Table_1.xlsx-S6-Unnamed_78

Genes (9): COPS6, ABHD17A, FEZ1, KCNE4, TMUB1, TNS2, SLC22A15, ENOX1, PLOD1
Column: Table_1.xlsx-S6-Unnamed_79

Genes (10): OSGEP, EXOSC10, PNKD, C2CD2L, RCBTB1, PDAP1, KRABD3, KLF16, CTTNBP2NL, KCNH3
Column: Table_1.xlsx-S6-Unnamed_80

Genes (9): ANP32D, RBM7, NUDT15, LMTK2, ARHGEF40, PPP1R8, DOT1L, OLFML3, ABCA12
Column: Table_1.xlsx-S6-Unnamed_81

Genes (7): PRPF40B, METTL3, PEG10, KISS1R, PRKCZ, GPALPP1, MPZL2
Column: Table_1.xlsx-S6-Unnamed_82

Genes (10): RAP1GAP, SUPT20H, LTB4R2, HYOU1, LMNB2, CNPPD1, TMT1A, AGAP3, ZKSCAN5, DCLRE1B
Column: Table_1.xlsx-S6-Unnamed_83

Genes (8): STK36, RHCE, VTCN1, CLDN15, SDR39U1, LETMD1, THSD1, ATP5MG
Column: Table_1.xlsx-S6-Unnamed_84

Genes (9): SIKE1, OR9A2, RND1, RHD, MIDN, RPGRIP1, CYSLTR2, TREH, BRI3
Column: Table_1.xlsx-S6-Unnamed_85

Genes (10): R3HDM4, TRIM45, RACGAP1, CEP164, SPRYD7, GMPPA, TECPR1, SOFU1, NDRG2, RPA2
Column: Table_1.xlsx-S6-Unnamed_86

Genes (10): COG6, SENP1, SMARCAL1, PTCD1, NYNRIN, VANGL1, EXPH5, TMEM259, TMEM139, RPL11
Column: Table_1.xlsx-S6-Unnamed_87

Genes (10): REG4, RPL22, TPGS1, NOBOX, PRKAG3, PDZRN4, HOMEZ, PHLDB1, NAA16, FBXO24
Column: Table_1.xlsx-S6-Unnamed_88

Genes (10): RNASEH2B, OR2A14, FEV, DNAJC2, RPS6KA1, POLR3GL, SIK2, CHD8, DHH, REEP6
Column: Table_1.xlsx-S6-Unnamed_89

Genes (8): ARHGEF12, OR6B1, PILRB, DHRS12, INO80D, IZUMO4, DDI2, CCNB1IP1
Column: Table_1.xlsx-S6-Unnamed_90

Genes (10): ANKZF1, SCAMP4, RUBCNL, OR2F2, ZNF697, C14orf93, IRAK4, SCNN1D, PILRA, SIK3
Column: Table_1.xlsx-S6-Unnamed_91

Genes (9): ASIC4, PROSER1, SDHB, ZNF786, FKBP11, ABHD4, ADAT3, FIS1, VSIG2
Column: Table_1.xlsx-S6-Unnamed_92

Genes (10): ASB10, SKI, MAB21L3, KRT76, CDADC1, ZNF554, ACTL6B, BACE1, EDDM3B, DOCK10
Column: Table_1.xlsx-S6-Unnamed_93

Genes (10): PRSS58, TRIM29, H3C14, CAB39L, CSAD, GRIN3B, CDH24, MREG, SLC2A5, SRRT
Column: Table_1.xlsx-S6-Unnamed_94

Genes (10): ASB4, BIN2, SLC9A1, METTL17, CCDC70, RNF32, CADM1, PECR, ZNF57, LIX1L
Column: Table_1.xlsx-S6-Unnamed_95

Genes (7): COG3, JSRP1, POU2F3, ANKIB1, SRM, LIMA1, IL25
Column: Table_1.xlsx-S6-Unnamed_96

Genes (9): WDFY1, ALKBH4, PPHLN1, THTPA, HINFP, MOB3A, SETDB2, SYT6, TCEA3
Column: Table_1.xlsx-S6-Unnamed_97

Genes (9): NYAP2, KBTBD7, SAMD9, OR4K5, HJV, ELOA, REXO2, MISP, HDAC7
Column: Table_1.xlsx-S6-Unnamed_98

Genes (9): OR11H2, EBPL, GIMAP8, ANKRD35, ZCWPW1, ZDBF2, PLK5, SLC38A2, TNFRSF1B
Column: Table_1.xlsx-S6-Unnamed_99

Genes (10): TRAPPC14, USP37, MEDAG, KANSL2, TP73, OR8B8, OR4K1, C2CD4C, CRYGN, DENND2C
Column: Table_1.xlsx-S6-Unnamed_100

Genes (9): TNFRSF4, CTDSP1, KBTBD6, IPO4, PPIAL4A, SLC38A4, PPP1R9A, OR8G1, ZNF425
Column: Table_1.xlsx-S6-Unnamed_101

Genes (8): DCAF11, VPS50, STARD13, ZBTB17, TIMM8B, TMBIM1, C19orf25, KIF21A
Column: Table_1.xlsx-S6-Unnamed_102

Genes (10): BAIAP2L1, ZNF746, RNF25, N4BP2L1, ATP8B3, NBPF11, OR8B2, SLC30A2, OR4K15, SLC48A1
Column: Table_1.xlsx-S6-Unnamed_103

Genes (10): LUZP1, ATP6V0E2, NUDT17, DIRAS1, EPSTI1, MEPCE, JPH4, MRPL44, DCPS, LMBR1L
Column: Table_1.xlsx-S6-Unnamed_104

Genes (10): SPAG17, SMAGP, RNASE7, PRDM2, DDX25, ARL11, ATG9A, SLC12A9, RBM33, ZNF555
Column: Table_1.xlsx-S6-Unnamed_105

Genes (10): ARID1A, CBARP, WDFY2, GALNTL5, RAB2B, DIP2B, HIPK1, CDON, RETREG2, SDHAF3
Column: Table_1.xlsx-S6-Unnamed_106

Genes (7): AJUBA, GIMAP7, NCKAP5L, GLB1L, SMURF1, NR0B2, SIDT2
Column: Table_1.xlsx-S6-Unnamed_107

Genes (9): SMIM24, SPAG16, MYG1, ZFHX2, GATAD1, MMP23B, ZNF467, MAGI3, TRAPPC4
Column: Table_1.xlsx-S6-Unnamed_108

Genes (9): MMP23B, CSNK1A1L, MOSPD3, CIMAP1D, SPA17, CHPF, TAFA3, GIMAP1, ATG101
Column: Table_1.xlsx-S6-Unnamed_109

Genes (9): KCNAB2, SPATS2, FXYD6, ADAMTSL5, RXFP2, NBPF15, NHEJ1, GIGYF1, CARMIL3
Column: Table_1.xlsx-S6-Unnamed_110

Genes (10): ANKRD34A, FAM124B, PPP1R3E, C7orf33, TEX26, FCN3, TMEM106C, TMPRSS9, IFT22, SIAE
Column: Table_1.xlsx-S6-Unnamed_111

Genes (9): C11orf71, PIP4P1, NDUFS7, TUBA4B, RPAP3, PRR20A, H2AC21, CYP3A43, AKR7A2
Column: Table_1.xlsx-S6-Unnamed_112

Genes (10): FAM216B, TTC5, ALDH4A1, TAS2R39, WNT10A, PEAK3, CASD1, PPM1J, DNAJC22, ROBO4
Column: Table_1.xlsx-S6-Unnamed_113

Genes (9): ZNF655, H3C15, TAS2R40, DHRS1, LACC1, SLC35F2, EIF4G3, PLCD4, ADAMTS20
Column: Table_1.xlsx-S6-Unnamed_114

Genes (8): TAS2R41, CMTM5, RAB39A, TMEM169, ONECUT3, SLC38A1, PVRIG, TNFRSF25
Column: Table_1.xlsx-S6-Unnamed_115

Genes (9): CSRNP2, TNFRSF14, RNASE11, GAL3ST4, MEX3D, BTG4, STK11IP, HNRNPA1L2, CNPY1
Column: Table_1.xlsx-S6-Unnamed_116

Genes (6): MOGAT1, NXPE4, TNFRSF18, PUS7L, PRKRIP1, TPPP2
Column: Table_1.xlsx-S6-Unnamed_117

Genes (7): RNASE8, PARD3B, PRSS57, B3GLCT, PER3, ORAI2, TTC12
Column: Table_1.xlsx-S6-Unnamed_118

Genes (8): MRPL52, OR2AE1, MAP3K6, DGKH, TCAF2, NKAPD1, FAM186B, AP1S3
Column: Table_1.xlsx-S6-Unnamed_119

Genes (9): PSMB11, LINGO3, ZNF775, SGPP2, TMEM117, ELMOD1, DHRS3, TSC22D4, CCDC122
Column: Table_1.xlsx-S6-Unnamed_120

Genes (7): STOML3, TRIM56, VAMP3, TUBA1C, FOXRED1, OR4K14, TMEM198
Column: Table_1.xlsx-S6-Unnamed_121

Genes (8): ZFAND2B, ALG10, ARMC10, THEMIS2, NBPF9, OR4L1, ATG9B, SCN3B
Column: Table_1.xlsx-S6-Unnamed_122

Genes (9): VPS11, TAS2R60, OR11H6, SPRYD3, H6PD, BCL2L15, CPO, RBM48, ERICH6B
Column: Table_1.xlsx-S6-Unnamed_123

Genes (9): CBY2, H2BC18, MDH1B, KLHL33, SLC61A1, CTAGE6, TEX12, ISG15, ZNF394
Column: Table_1.xlsx-S6-Unnamed_124

Genes (7): PLCH2, H4C15, MDP1, CRTAM, COX14, DLEU7, OR6V1
Column: Table_1.xlsx-S6-Unnamed_125

Genes (7): KANSL1L, CROCC, OR2A12, TMPRSS4, FITM1, ZCRB1, FAM124A
Column: Table_1.xlsx-S6-Unnamed_126

Genes (7): CEP104, REM2, IFT46, METTL21A, TRIM4, OR2A1, DRC2
Column: Table_1.xlsx-S6-Unnamed_127

Genes (8): CCNYL1, WDR86, PPIAL4G, KLHL21, NOP9, FMNL3, DSCAML1, MYL10
Column: Table_1.xlsx-S6-Unnamed_128

Genes (8): GRAMD1B, PPIAL4D, GSTK1, SLC25A30, ADCY4, CERS5, COL26A1, SLC35E2B
Column: Table_1.xlsx-S6-Unnamed_129

Genes (6): PCED1B, ARHGAP20, MUC17, SLC23A3, OR2A25, ZBTB40
Column: Table_1.xlsx-S6-Unnamed_130

Genes (7): TSSK4, USP28, MFN2, BHLHA15, SIAH3, KRT71, OR2A5
Column: Table_1.xlsx-S6-Unnamed_131

Genes (9): SAMD9L, DHRS4L2, OR2A7, CARD18, LARP4, CELA3A, SRGAP2B, KCNRG, GPBAR1
Column: Table_1.xlsx-S6-Unnamed_132

Genes (7): SLC2A13, ZSCAN25, AASDHPPT, PPIAL4A, TMEM272, WASF2, PIKFYVE
Column: Table_1.xlsx-S6-Unnamed_133

Genes (6): PKNOX2, ZBED8L, RNASE10, LRRK2, ANGPTL7, FREM2
Column: Table_1.xlsx-S6-Unnamed_134

Genes (9): GPHRA, OR6S1, FAM186A, PPP1R35, CFAP65, NEK5, OR2A42, HNRNPR, ABCG4
Column: Table_1.xlsx-S6-Unnamed_135

Genes (7): UNC80, PPIAL4C, ROBO3, SRRM1, GPC2, OR4N2, RHEBL1
Column: Table_1.xlsx-S6-Unnamed_136

Genes (9): CNKSR1, CFAP68, H3C13, RUFY4, LYLDT1, KCTD4, OR4K2, LRWD1, CTAGE15
Column: Table_1.xlsx-S6-Unnamed_137

Genes (8): ZNF641, CATIP, RUMY2, RNF26, UBE4B, OR4K13, NHLRC3, FAM185A
Column: Table_1.xlsx-S6-Unnamed_138

Genes (9): H2AC19, OR4K17, SIRAL1, PLEKHM3, OR2A2, FBXL13, OR10AD1, MAD2L2, SERP2
Column: Table_1.xlsx-S6-Unnamed_139

Genes (9): C2orf80, OR4N5, ARHGEF35, PDPN, RUMY4, NLRX1, SP7, SERTM1, NAPEPLD
Column: Table_1.xlsx-S6-Unnamed_140

Genes (7): TMEM130, KRT74, MSANTD2, NUDC, RESP18, GIMAP6, OR11G2
Column: Table_1.xlsx-S6-Unnamed_141

Genes (7): MASP2, ALG9, ZNF862, OR11H4, ASB8, DYTN, NYAP1
Column: Table_1.xlsx-S6-Unnamed_142

Genes (7): NBPF11, KRT72, VWC2L, RNASE9, CLMP, SRSF10, CNPY4
Column: Table_1.xlsx-S6-Unnamed_143

Genes (7): UTS2, ACTR3C, GPHRB, POLR2J2, NHERF4, PRICKLE1, OR5AU1
Column: Table_1.xlsx-S6-Unnamed_144

Genes (7): POTEG, NBPF15, HEPACAM2, ALG11, JHY, BCDIN3D, RER1
Column: Table_1.xlsx-S6-Unnamed_145

Genes (6): LOC728743, FAM133B, PPIAL4F, CPNE8, TMPRSS5, ZAR1L
Column: Table_1.xlsx-S6-Unnamed_147

Genes (7): MFRP, PADI2, PPIAL4E, RNASE13, ZNF789, SERPINE3, TAMALIN
Column: Table_1.xlsx-S6-Unnamed_149

Genes (5): BCO2, LYPLA2, KRT78, MOGAT3, OR4Q3
Column: Table_1.xlsx-S6-Unnamed_150

Genes (5): TMPRSS13, PARK7, ANO6, GJC3, OR4M1
Column: Table_1.xlsx-S6-Unnamed_151

Genes (6): ARID2, CTAGE4, RNASE12, CCDC169, CTRC, MSANTD4
Column: Table_1.xlsx-S6-Unnamed_152

Genes (5): PRR20B, POTEM, BUD13, ACOT7, NBPF10
Column: Table_1.xlsx-S6-Unnamed_153

Genes (5): ZNF740, TMEM253, SPEN, FYRD1, PRR20E
Column: Table_1.xlsx-S6-Unnamed_156

Genes (5): KDM1A, LAMTOR4, ZNF783, CBLN3, UBASH3B
Column: Table_1.xlsx-S6-Unnamed_157

Genes (5): UBR4, GIMAP1-GIMAP5, SYT10, C1QTNF5, SPDYE3
Column: Table_1.xlsx-S6-Unnamed_166

Genes (38): CSMD1, BAG4, SOX2, OR2S2, DYRK2, ACTA2, TBCD, LRP1B, ADARB2, FAT1, CD274, GCLC, CRY2, PTPRD, MTERF1, WWOX, NCKAP5, SPTBN2, CAT, CCSER1, SCCPDH, TP63, KCNJ12, KIAA0825, CXCL12, CDKN2A, ZMAT4, PTP4A1, SDHA, NFATC1, ITGAV, PARD3, CCT6A, LRRN3, FGF9, PTPN13, POU5F1B, APLP2
Column: Table_1.xlsx-S7-genes_in_wide_peak

Genes (29): IDI1, TEP1, HCRTR2, DEFB123, DDHD2, CDH13, AKAP9, ZNF32, MAP2K3, AZGP1, PGM5, TOP6BL, PLGRKT, CAND1, KIF26B, FN3K, CTDP1, CD44, PDE4D, P3H2, EGFR, CTTN, GJA3, ADARB1, PHF3, ETS1, CD82, SLC6A3, FAS
Column: Table_1.xlsx-S7-Unnamed_5

Genes (28): ATP6V1E1, CYP3A7, NSD3, ELF5, TFB2M, PPFIA1, TMEM11, DEFB124, ZNF658, LRBA, PDCD1LG2, HRCT1, ASIC1, NIPSNAP2, ZNF239, SLC9A3, PARP2, FLI1, CHST1, A2M, ZMYND11, FN3KRP, TXNL4A, EYS, AIRE, GJB2, TINAG, PTEN
Column: Table_1.xlsx-S7-Unnamed_6

Genes (24): USP22, PEX16, PHKG1, TUBA3C, CCNB1IP1, ACAT1, SPATA31A7, TERT, SMYD3, PTTG1IP, ADNP2, LIPF, CTSO, WDR37, ALPI, ACR, ZNF750, BID, LRRC1, CYP3A4, PLPP5, KCNJ1, ACVR1B, SLC1A2
Column: Table_1.xlsx-S7-Unnamed_7

Genes (27): ACRV1, PAPSS2, MAPK8IP1, ZNF485, DHRS7B, TLE5, PDHX, CNTNAP3, KCNJ5, ZMYM2, ANG, CYP3A5, KCNG2, IL17RA, LETM2, EPHA3, DIP2C, CFAP410, ARSA, ELOVL5, ETFDH, TRIP13, APOBEC1, PSPH, QTGAL, ALPP, ACVRL1
Column: Table_1.xlsx-S7-Unnamed_8

Genes (28): MLIP, MCM7, METRNL, APOA1, SALL3, BAGE, IFT88, TTC5, GBE1, ADCY6, NFRKB, CDRT15L2, TP53I11, ALPG, C1R, LARP4B, ANKRD20A1, SUMF2, AADAC, AMH, CBS, CNST, FJX1, FGA, APEX1, PDCD6, MPPED1, RNLS
Column: Table_1.xlsx-S7-Unnamed_9

Genes (28): CASP2, COL6A1, BCL2L2, CHKB, C1S, OR11H6, ATP5F1D, CHRND, POTEH, CXADR, AGTR1, PAMR1, SLC12A7, PHF21A, ZMYM5, GTPBP4, OPCML, ALOX5AP, AMPD1, STAMBPL1, APOA4, ABCD2, GPR27, RBFA, NATD1, CHCHD2, FGB, SACK1B
Column: Table_1.xlsx-S7-Unnamed_10

Genes (30): KLHL31, TPPP, ADM, ABR, CDK5, MRPS17, ST14, TMEM252, COL6A2, CPT1B, BCL2L13, APOC3, ATP7B, SLC35C1, KLHL33, RHOC, BCHE, CEBPE, NCAM2, ATAD1, AQP2, HTR1F, SAP18, EHF, SLC66A2, FGG, AZU1, TAF6, C3AR1, CHRNG
Column: Table_1.xlsx-S7-Unnamed_11

Genes (30): ACADVL, ARCN1, CRYAA, ANKRD22, OR4K17, CLCN1, AQP5, GBX2, ATP1A1, PRDM11, BARX2, TMPRSS15, GLRB, ZNF487, ZNG1E, ZNF3, CP, LANCL2, GJB6, AP2A2, PARD6G, CMA1, EXOC3, IDI2, CACNA1C, APIP, BRCA2, TYMP, HCN2, MITF
Column: Table_1.xlsx-S7-Unnamed_12

Genes (29): RCBTB2, ZKSCAN1, TRIM44, AMPD3, CCND2, CPA3, GRIA2, INPP5D, LGALS9B, LTB4R, CSTB, ATP9B, HSPA13, DPP6, BCL9, TMEM121B, ATM, AQP6, CNTN3, OR4N5, AAMP, SYT13, FBLN1, VOPP1, ARHGAP32, BSG, LATS2, ALOX12, LIPJ
Column: Table_1.xlsx-S7-Unnamed_13

Genes (29): TUBB8, CRYL1, CDC34, HDHD5, APBB1, ACADL, FXYD2, EN2, GUCY1A1, OR11G2, CEP72, TSPAN18, CPB2, ZSCAN21, CAPZA1, KCNJ13, PPARA, ARF3, DSCAM, HSBP1L1, TPTE, ALOX12B, FOXD4L3, CPB1, CD4, POU1F1, CTSG, ADAMTS8, LDLRAD3
Column: Table_1.xlsx-S7-Unnamed_14

Genes (25): RHOG, ATF1, ECT2, CD9, CXCR5, LIPM, NRIP1, GUCY1B1, MAPK11, PROS1, NEU2, TRRAP, AHRR, IL17D, CIRBP, IGSF9B, FOXD4L4, CASQ2, EPHA1, LARGE2, ERG, DAD1, OR11H4, ELF1, ATIC
Column: Table_1.xlsx-S7-Unnamed_15

Genes (27): CECR2, BMAL1, CASP1, MPHOSPH8, BRD9, CNN2, MECOM, CD27, FREY1, BUD31, LIPK, NPY1R, CACNB3, ESD, NCAPD3, NPPC, MAPK12, EPHB6, BARD1, ALOX15, BTG3, ETS2, FOXG1, CD2, ROBO1, ZNF713, ALPL
Column: Table_1.xlsx-S7-Unnamed_16

Genes (25): CCNT1, PSPC1, AP4M1, CD69, GZMH, ADA2, GHSR, SBF1, CD58, ART1, CASP4, PDE6D, EZH2, BCS1L, ZDHHC11, ACAD8, FOXO1, CSNK1G2, ROBO2, RERE, USP25, ALOX15B, HMGN1, LIPN, NPY2R
Column: Table_1.xlsx-S7-Unnamed_17

Genes (27): GYG1, CHD4, UPK3A, C1QA, RBM11, KCNJ18, PTMA, GBX1, KLLN, ARRB2, ASCL2, CASP5, NPY5R, XPO4, CFD, FCGR1A, GZMB, CLPTM1L, B3GAT1, ATP5MF, MICAL3, CPS1, TMF1, SPATA31A6, MLNR, CNTN1, PRMT2
Column: Table_1.xlsx-S7-Unnamed_18

Genes (23): NKD2, COL2A1, MNX1, ITGB2, MRPL57, ASGR1, CBL, ATN1, ZBTB44, WNT7B, CGGBP1, SAG, C1QB, HNRNPC, IL12A, CALCA, CREB1, ADRA1B, GTF2F2, ARID3A, GATB, ARPC1B, OR11H1
Column: Table_1.xlsx-S7-Unnamed_19

Genes (22): ADRB2, SPP2, ASGR2, CRYBA2, EIF4B, FMO5, C1QC, ARPC1A, UBA3, PHC1, SLC25A18, THYN1, CALCB, CD3D, MMP14, TPTE2, PLRG1, KCNJ6, HTR5A, KPNA4, CELSR1, EFNA2
Column: Table_1.xlsx-S7-Unnamed_20

Genes (24): PPP6R2, STAG3, ELANE, CRYGA, ASPA, ARL6IP5, MYH6, ANXA6, CD3E, PPID, TM4SF1, NTM, EEF1AKMT1, GJA5, KCNJ15, CCDC127, GAB4, ENO2, CARS1, CA6, HMGB1, CELA1, DGKD, INSIG1
Column: Table_1.xlsx-S7-Unnamed_21

Genes (25): CPSF4, CAPZB, ATOX1, CCKBR, LSS, ECEL1, GPD1, CD3G, KCNH2, CRYGB, PDZRN3, MBNL1, PLEKHG4B, HTR2A, GJA8, ATP1B2, SKA3, PRDM10, C21orf91, CCT8L2, FGF6, MYH7, ZBED4, GAMT, RPS3A
Column: Table_1.xlsx-S7-Unnamed_22

Genes (25): KPNA3, CD81, FKBP4, MICU2, GNA11, MLF1, KEL, NR4A1, EIF4E2, CASP9, BNIP1, XKR3, COPS6, FRMD4B, TP53AIP1, SCO2, SLC6A19, CRYGC, CHEK1, ATP2A3, MX1, HMGCS2, NEDD8, SFRP2, SAMSN1
Column: Table_1.xlsx-S7-Unnamed_23

Genes (24): JAM3, CD151, IGFBP6, GNA15, RUNX3, CRYAB, MME, PDAP1, NOS3, LCP1, SLC6A18, CRYGD, BAGE5, CAMK2A, C1QBP, RYBP, HSD3B1, PKDREJ, TDO2, NFATC4, FOXM1, MX2, ZDHHC20, ARL4C
Column: Table_1.xlsx-S7-Unnamed_24

Genes (23): TLR2, TNFRSF8, ITGB7, NUP50, NDUFV3, DDX6, MAB21L1, CDKN1C, CLDN11, CHMP2B, LRRC14B, COPS8, ZKSCAN5, GAPDH, BAGE4, CYP27A1, CANX, NOVA1, CD68, GLB1L2, GNG7, HSD3B2, PIP
Column: Table_1.xlsx-S7-Unnamed_25

Genes (21): CHD3, BAGE3, TPP1, VPS26B, MKNK2, RABL2B, DDX10, PTCD1, GNB3, KRT1, CDA, PRSS1, CCNG1, DES, PCNT, SMAD9, PNP, IGSF3, P2RY1, SH3BP4, FOXP1
Column: Table_1.xlsx-S7-Unnamed_26

Genes (21): PCP4, MOV10, PFN2, CNGA4, PILRB, CHRNB1, GLB1L3, CD74, NGEF, NEK3, GRAMD4, LRAT, GPX4, KCNA1, NRL, PRSS2, DLAT, KRT2, CDK11B, EEF1B2, EBLN2
Column: Table_1.xlsx-S7-Unnamed_27

Genes (22): OXA1L, CHODL, KCNA5, PILRA, NGF, CHRNE, DPAGT1, COPB1, CDC42, KRT3, GIGYF2, SERPINI1, EPHA4, RAPGEF2, PTPRN2, CDX1, TMEM45B, PCDH8, GZMM, PDE9A, MLC1, SHQ1
Column: Table_1.xlsx-S7-Unnamed_28

Genes (21): MAB21L2, KCNA6, CLDN7, ADAMTS15, NHLH2, ERBB4, ZNF654, KIAA0930, RB1, UGT1A10, KRT4, PCK2, GADD45B, RARRES2, PFKL, CD52, DRD2, CLTB, SERPINI2, ZCWPW1, CTSD
Column: Table_1.xlsx-S7-Unnamed_29

Genes (21): UGT1A8, TMEM131L, NOTCH2, KLRB1, CSF1R, PLD1, CRK, CLCN6, ACSL3, LIPI, FDX1, RHEB, RFC3, MAPK8IP2, PSMB5, TRAPPC14, PKNOX1, LMOD3, KRT5, NFIC, DRD4
Column: Table_1.xlsx-S7-Unnamed_30

Genes (21): NRAS, SLC37A4, KLRC1, PSME1, PLOD2, PROK2, FN1, CSNK1A1, TRIM2, SHH, RFXAP, UGT1A7, DUSP8, SPATA19, PWP2, PLXNB2, MEPCE, KRT6A, CLCNKA, CTNS, OAZ1
Column: Table_1.xlsx-S7-Unnamed_31

Genes (19): NKX2-5, PLSCR1, DLG4, GRIA4, CMKLR2, PSME2, SMURF1, SLC4A2, EIF4G2, BRD1, CLCNKB, S100B, PDZK1, TPT1, KRT6B, PALM, UGT1A6, TAFA4, KLRC2
Column: Table_1.xlsx-S7-Unnamed_32

Genes (21): SPATA31A1, DBN1, PRKCI, POLR2E, SMARCD3, CYP3A43, TRPC4, KLRC3, ARFIP1, PPP4R2, CNR2, RABGGTA, GRIK4, KRT7, SH3BGR, FANCF, DNAJB2, DPH1, ARHGAP8, UGT1A5, PRKAB2
Column: Table_1.xlsx-S7-Unnamed_33

Genes (22): POLRMT, PTX3, CORT, VIPR2, PTGFRN, DOCK2, ARL13B, DVL2, GUCY1A2, POTED, KLRD1, TBC1D22A, RNASE1, SPATA31A7, GASK1B, ZNF655, UGT1A9, IDH1, GAS2, SLC19A1, KRT8, TNFSF11
Column: Table_1.xlsx-S7-Unnamed_34

Genes (20): SUCLA2, DDOST, SNX19, XRCC2, SUMO3, ASIC5, PRTN3, UGT1A4, RNASE2, H2AX, GTF2H1, SLC16A1, SAMM50, IGFBP2, LAG3, DPYSL3, KRT18, EFNB3, PVRIG, RAP2B
Column: Table_1.xlsx-S7-Unnamed_35

Genes (18): SYCP1, LTBR, EIF4A1, TFF1, CADM2, DRD1, ZYX, KRT81, RNASE3, RARRES1, GAL3ST4, HBB, ATXN10, DFFA, UGT1A1, IGFBP5, HMBS, PTBP1
Column: Table_1.xlsx-S7-Unnamed_36

Genes (20): TAFA5, TSC22D1, SLC26A2, IHH, SHOX2, DFFB, TFF2, M6PR, HSPA8, TBX15, EOGT, KRT82, RPS15, ZNG1F, EIF5A, ARHGEF5, RNASE4, UGT1A3, DCHS2, OR2AE1
Column: Table_1.xlsx-S7-Unnamed_37

Genes (20): ZNF212, SGTA, DVL1, ATG16L1, SI, TSHB, HSPB2, DUSP1, KRT83, HBD, NDUFA9, ZNF394, ENO3, SPATA31A1, SULT4A1, C3orf38, RNASE6, CCNA1, TFF3, CXCR1
Column: Table_1.xlsx-S7-Unnamed_38

Genes (19): E2F2, SALL2, DCLK1, SIAH2, STK11, ZNF282, FGF11, USP40, HTR3A, WNT2B, KRT84, TRAPPC10, NINJ2, RIBC2, EIF4E3, EBF1, HBE1, CXCR2, FBXW7
Column: Table_1.xlsx-S7-Unnamed_39

Genes (20): ECE1, TEP1, IL10RA, FOXD4L6, TMEM144, CSDE1, HBG1, SMC1B, KL, F12, TCF3, GP1BA, KRT85, TMPRSS2, VGLL3, HJURP, TRIM4, SKIL, NOP2, CUL1
Column: Table_1.xlsx-S7-Unnamed_40

Genes (20): ASIC3, FABP6, H2AC18, ITM2B, TMA16, TRPM2, THOP1, PARVB, KRT86, ZSCAN25, ACKR3, GPS2, HBG2, MEGF6, SLC2A2, IL18, FOXD4L5, INHA, NTF3, TGM1
Column: Table_1.xlsx-S7-Unnamed_41

Genes (20): MTRF1, COPS7B, NCAPH2, PDIA4, EPHA2, GUCY2D, OLR1, PABPN1, MAP2, STX19, PDGFC, HPX, ZBED8L, H2AC20, TLE2, HLTF, U2AF1, LALBA, STT3A, FAT2
Column: Table_1.xlsx-S7-Unnamed_42

Genes (19): UBE3C, PPP1R35, NELL2, H2BC21, SSR3, TRPM8, VWA5A, AP1G2, PRH1, GTSE1, MYL1, MADCAM1, HIC1, FGFR4, UBE2G2, UTP14C, HRAS, ENO1, FSTL5
Column: Table_1.xlsx-S7-Unnamed_43

Genes (19): FOXI1, FRY, PRH2, GPC2, IGF2, H4C14, GET1, DRC11, ITGAE, EPHA8, FNIP2, SPATA31A3, FAM131B, SLC7A7, MOV10L1, MCAM, SLC11A2, NDUFS1, SF3A2
Column: Table_1.xlsx-S7-Unnamed_44

Genes (20): EPHB2, SIRAL2, MNT, GATD3, PFDN5, SEC62, TMEM130, PAX3, PTMS, SPATA31A5, CPNE6, RXFP1, EFHD1, KMT2A, LPAR6, PLPP2, TTF2, FLT4, TCAF1, ILK
Column: Table_1.xlsx-S7-Unnamed_45

Genes (20): GABRA1, SLC25A15, SERPINE2, TTC38, PDXK, PTPN6, MYO1C, EXTL1, AGAP1, S1PR4, CNPY4, ITGA10, PFKM, MAP9, DNAJB6, NCAM1, INS, GXYLT2, TM4SF4, TOX4
Column: Table_1.xlsx-S7-Unnamed_46

Genes (20): LHFPL6, PEX11B, MBLAC1, PTH2R, GABRA6, MND1, AP3D1, REC8, CNTNAP3B, RRP1, PEX5, ZNF717, CLRN1, ABCF2, EYA3, POU6F1, IRF7, NNMT, DIS3L2, NUP88
Column: Table_1.xlsx-S7-Unnamed_47

Paper: PMC8739483 (part 2 of 3)
